Paper: PMC9547977
Gene lists read by software from the paper's tables and supplementary files (Rummagene). Names were converted to human gene symbols, whatever the organism studied; row order is not kept.

Column: 41467_2022_33718_MOESM11_ESM.xlsx-Figure_2D-Gene
Genes (11): ARID1A BRAF CDKN2A FGFR2 KRAS NR5A2 NRG1 NTRK2 PROX1 SMAD4 TP53
